Gene lists read by software from the paper's tables and supplementary files (Rummagene). Names were converted to human gene symbols, whatever the organism studied; row order is not kept.

Genes (12): HDAC1, HDAC2, HDAC6, SIRT2, SIRT3, SIRT1, HDAC8, HDAC11, HDAC3, SIRT5, SIRT6, KAT8
Column: KEPI_20_2528563.nxml-Table_2-Histone_acetylation_regulators

Paper: PMC12239803
